Paper: PMC7244579 (part 4 of 8)
Source: Rummagene, which extracts columns of genes from supplementary tables. Genes are given as human symbols even where the study used another organism, and not in the table's order.

Column: 41467_2020_16327_MOESM6_ESM.xlsx-Sheet1-Unnamed_15
Caption: the expression of differentially expressed genes (DEG) from all RNA-seq time points (Supplementary Data **3**)  Supplementary Data 3
Genes (1291): ABAT, ABCC9, ABTB2, ACBD4, ACE2, ACO1, ACOT1, ACP2, ACTRT2, ACY3, ADAMTS6, ADAMTS8, ADAMTS9, ADAR, ADCY8, ADGRB2, ADISSP, ADM, ADM2, ADPRH, AEBP1, AGAP1, AGBL2, AGO1, AGO2, AGR2, AGRN, AHCY, AHNAK2, AJM1, AK4, AKAP3, AKAP7, ALDH2, ALPK1, ALPK3, ALS2, AMBRA1, AMER1, AMER2, AMOTL1, ANAPC15, ANGPTL3, ANGPTL6, ANKAR, ANKFY1, ANKHD1-EIF4EBP3, ANKIB1, ANKRD18B, ANKRD23, ANKRD29, ANKRD9, ANLN, ANO9, ANP32E, ANXA2, ANXA2R, ANXA6, APBA2, APLN, APOA4, APOBEC3B, APOBEC3D, APOBEC3F, APOBEC3G, APOF, APOL1, APOL2, APOL3, APOL6, ARB2A, ARHGAP19, ARHGAP27, ARHGAP28, ARHGAP31, ARID3A, ARID5A, ARL10, ARL14, ARMCX1, ARRDC2, ARRDC3, ARSJ, ASB1, ASIC2, ASPM, ASPNAT, ASS1, ATF3, ATF4, ATF5, ATP10D, ATP11C, ATP5PB, ATP6V1B1, ATP8A2, ATPSCKMT, ATRIP, ATXN1, ATXN7, AURKA, AZI2, B2M, B3GALT1, B3GNT5, BACE2, BACH2, BANK1, BARD1, BATF2, BAZ1A, BBOX1, BCAT1, BCL3, BCO1, BDH2, BDKRB2, BHLHE41, BHMT2, BIK, BIRC2, BIRC3, BIRC5, BLTP3A, BLZF1, BMP2, BOC, BRCA2, BRD2, BRI3BP, BST2, BTBD19, BTC, BTN2A1, BTN2A2, BTN3A1, BTN3A2, BTN3A3, BUB1B, C10orf105, C11orf21, C11orf52, C17orf67, C1R, C2, C2CD4A, C2orf76, C3orf52, C4A, C4B, C4orf33, C6orf141, C6orf62, CACNA2D1, CACNB4, CADM2, CADPS2, CALR, CAMKV, CAPS2, CARS1, CASP4, CASP7, CASP8, CAV2, CBFA2T3, CBLN2, CBS, CBX5, CCDC136, CCDC167, CCDC180, CCDC184, CCDC34, CCDC69, CCDC71L, CCDC74A, CCDC74B, CCDC78, CCDC88B, CCN2, CCNA1, CCNA2, CCNB1, CCNB1IP1, CCNB2, CCNE1, CCNF, CD274, CD44, CD47, CD68, CD74, CDC20, CDC42BPG, CDCA3, CDCA8, CDH20, CDH23, CDH6, CDHR5, CDK17, CDK18, CDK6, CDKN1A, CDKN1C, CDKN3, CDS2, CEACAM1, CEBPB, CELF5, CEMIP, CEND1, CENPA, CENPE, CENPF, CENPI, CEP55, CEP78, CERK, CFAP157, CFAP251, CFAP65, CFB, CFLAR, CHAC1, CHD6, CHMP4A, CHMP5, CHRM4, CHRNA3, CHRNA4, CHRNB1, CHRNB4, CHST8, CIBAR2, CIMAP1B, CISH, CIT, CLDN23, CLEC11A, CLIC5, CLIP3, CLIP4, CLMP, CLN3, CLN8, CLSTN2, CLTRN, CLVS1, CMC1, CMC4, CMPK2, CMTM1, CMTM4, CMTR1, CNNM1, CNP, CNTF, CNTN1, CNTNAP2, CNTNAP4, COL1A1, COL23A1, COL24A1, COL8A2, COLQ, CORO2A, CORO2B, CP, CPEB2, CPLX1, CPNE4, CR1L, CR2, CREBRF, CRYGD, CRYL1, CSF1, CSPG5, CTH, CTRL, CTSO, CTSS, CTTNBP2, CUEDC1, CX3CL1, CXCL1, CXCL10, CXCL11, CXCL16, CXCL2, CXCL3, CXCL6, CXCL8, CXorf38, CYP2J2, CYP46A1, CYP4F2, CYRIA, CYS1, CYSLTR2, CYTH1, CYTIP, DAB2IP, DARS2, DBF4B, DCLK1, DCLK3, DCLRE1C, DCP1A, DDIT3, DDO, DDX60, DDX60L, DEGS2, DENND2B, DENND2D, DENND3, DEPDC1, DEPDC1B, DEPTOR, DFFA, DGKE, DGKG, DGLUCY, DHFR, DHX58, DISC1, DLGAP5, DMBT1, DNAH6, DNAH7, DNAI3, DNAJA1, DNASE2, DNPEP, DPYSL3, DPYSL5, DRAM1, DTNA, DTX3L, DUSP10, DUSP16, DUSP5, DUSP9, DYNLT1, EAF2, ECM2, ECT2, EDA, EDEM2, EEF1A1, EEF1B2, EEF1G, EEF2, EFCAB11, EFNA2, EFNA4, EHD4, EHF, EIF2AK2, EIF3F, EIF3L, EIF4EBP2, ELF1, ELF3, ELK4, ELMOD2, EMP2, ENDOD1, ENHO, ENTPD6, EPB41L2, EPCIP, EPSTI1, ERAP1, ERAP2, ERC2, ERVK3-1, ETS2, ETV2, ETV6, ETV7, EVA1A, EXOC3L1, EXOC3L4, EXOSC5, EXT1, F3, FAABTP, FAIM2, FAM110C, FAM168B, FAM171A1, FAM181B, FAM184B, FAM187A, FAM20B, FAM227A, FAM3B, FAM76A, FAM81A, FARP1, FAS, FBXO43, FBXO6, FCHSD1, FGB, FGF9, FGFR2, FITM2, FKBP11, FMN1, FMR1, FNIP1, FOSL2, FREM1, FRRS1, FRY, FUT9, FYCO1, GABARAPL1, GABPB2, GADD45B, GALM, GALNT6, GANC, GAREM2, GATD1, GBP1, GBP2, GBP3, GBP4, GC, GCA, GCNT2, GCNT3, GCNT4, GDA, GHR, GIMAP2, GJC2, GJC3, GMIP, GMPR, GNB3, GNB4, GNG4, GOLGA8G, GPAM, GPATCH2L, GPC1, GPM6A, GPR158, GPR180, GPR37, GPR42, GPT, GPX2, GRAMD1C, GRAMD2A, GRAP, GRB10, GRIN1, GRIN2A, GRINA, GRM8, GSAP, GSDMB, GSDMD, GSG1, GSTM2, GTF2B, GTPBP1, GTPBP2, GUCY1A1, H1-0, H1-2, H2AC18, H2AC19, H2AC25, H2AJ, H2AZ2, H2BC11, H2BC18, H2BC5, H3C14, H3C15, H4C14, H4C15, HABP2, HBEGF, HCN1, HCN2, HDX, HEG1, HELB, HELZ2, HERC5, HERC6, HERPUD1, HFE, HHIPL1, HIC1, HIPK2, HIRA, HIVEP2, HLA-A, HLA-B, HLA-C, HLA-E, HLA-F, HMGB3, HMMR, HPDL, HPSE, HSD17B14, HSDL2, HSH2D, HSPA5, HTATIP2, IBA57, ID1, ID3, ID4, IDS, IER3, IFI16, IFI27, IFI30, IFI35, IFI44, IFI44L, IFI6, IFIH1, IFIT1, IFIT2, IFIT3, IFIT5, IFITM1, IFITM2, IFITM3, IFT56, IGDCC3, IGDCC4, IGF2, IGFALS, IGFBP4, IKBKE, IL11RA, IL15, IL16, IL17RC, IL18R1, IL1RAP, IL20RA, IL22RA1, IL7, ILDR2, IMMP1L, INCENP, INHA, INHBB, INHBE, INPP1, INPP4B, INPP5D, INS-IGF2, INSYN1, IRAK2, IRF1, IRF2, IRF5, IRF7, IRF9, IRS1, IRX5, ISG15, ISG20, ITGA3, ITGAE, ITIH2, ITIH4, JADE2, JAG1, JAK2, JMJD7, JUN, KAT2A, KATNAL2, KCNC2, KCNJ2, KCNK13, KCNMA1, KCNMB2, KCNMB3, KCNRG, KCNT2, KCTD14, KDELR3, KIAA0040, KIAA1217, KIAA1614, KIF14, KIF18B, KIF20A, KIF21B, KIF23, KIF26B, KIF27, KIF4A, KIF5C, KIF6, KLB, KLF13, KLF4, KLHL1, KLHL41, KMT2D, KREMEN1, KRT10, KYAT1, LAMP3, LAP3, LBH, LBX2, LCN10, LDAF1, LEPR, LFNG, LGALS2, LGALS3BP, LGALS8, LGI2, LGMN, LHFPL6, LIME1, LIMS2, LIPA, LMTK3, LNPEP, LNPK, LONRF2, LRATD2, LRCH2, LRP10, LRP4, LRRC27, LRRC45, LRRC66, LRRC75A, LRRD1, LRRN3, LRRTM2, LRSAM1, LTBP1, LTBP2, LURAP1L, LY6E, LYN, LYPD5, LYRM7, LYSMD2, MACROD2, MAFF, MAK, MALRD1, MAMDC4, MAML2, MAMLD1, MAP2K6, MAP3K20, MAP3K8, MAP6, MASTL, MATN1, MAX, MBNL3, MCF2L2, MDK, MET, METRN, MIA2, MIPOL1, MIS18A, MITF, MKNK1, MKRN2OS, MLKL, MMEL1, MMP23B, MMRN1, MOCOS, MOV10, MR1, MRAP2, MRLN, MSS51, MST1R, MSX1, MT1E, MT1F, MT1X, MT2A, MT3, MTF1, MTMR11, MTURN, MUC1, MUC13, MVB12A, MVP, MX1, MX2, MYBPC2, MYD88, MYLK, MYO5A, MYZAP, N4BP1, N4BP2L1, NALCN, NAMPT, NANOS1, NAP1L1, NAP1L3, NAPA, NAT1, NAT8, NBN, NCALD, NCAN, NCAPD2, NCKAP1L, NCS1, NDC1, NDUFAF8, NECTIN2, NEDD4, NEGR1, NEK2, NEK8, NELL2, NFAM1, NFATC2, NFIX, NFKB2, NFKBIA, NFKBIZ, NID2, NKAIN2, NKX3-1, NLGN2, NLRC5, NMI, NOD1, NOSTRIN, NOTCH1, NOTUM, NPFFR2, NPIPB3, NPIPB5, NPNT, NPY4R, NR1H4, NR4A1, NR4A2, NR5A2, NRARP, NRG2, NRP1, NSMF, NT5C3A, NT5DC2, NT5E, NTN3, NUB1, NUDT3, NUF2, NUGGC, NUMBL, NWD1, OAS1, OAS2, OAS3, OASL, OCLN, OGFR, OIP5, OLFM1, OLFML3, OPLAH, OPTN, OR2A4, OR2A7, OSBP2, OSGIN1, OTUD3, OTUD4, OVOL1, OXCT1, P4HA3, PABIR3, PABPN1L, PADI2, PAIP2B, PALM3, PARD6G, PARP10, PARP12, PARP14, PARP3, PARP4, PARP8, PARP9, PATL2, PCDH17, PCDHA10, PCDHAC2, PCDHB3, PCDHGA11, PCDHGC4, PCGF5, PCYOX1, PDE1A, PDIA4, PDIA5, PEAR1, PEX5L, PGGHG, PGGT1B, PHF11, PHF19, PIF1, PIK3AP1, PIK3R2, PIMREG, PITPNM2, PIWIL4, PLA1A, PLA2G12A, PLA2G4C, PLAAT3, PLAAT4, PLCD1, PLCH1, PLCH2, PLCXD1, PLEKHA2, PLEKHA4, PLEKHA7, PLEKHG1, PLEKHG7, PLGLB1, PLGLB2, PLK1, PLPP3, PLSCR1, PLXND1, PMF1-BGLAP, PML, PNPT1, POLR3G, POU2F2, POU4F2, PPFIA2, PPIB, PPIC, PPM1K, PPP1R16B, PPP2R2A, PPP2R2C, PPP2R5B, PRADC1, PRAME, PRC1, PREX1, PRKAR2A, PRKCA, PRKCE, PRKCQ, PRKD2, PRKX, PROCR, PRPH, PRR11, PRR15, PRR18, PRRG1, PRRG4, PRXL2B, PSD3, PSMB10, PSMB8, PSMB9, PSME1, PSME2, PTCH2, PTP4A3, PTPRF, PTRH1, PXDC1, PXK, PXMP4, PYCR1, PYGO1, QKI, QTMAN, RAB11FIP4, RAB19, RAB26, RAB3B, RAB40B, RABGAP1L, RAD9A, RASA4B, RASAL1, RASD1, RASGEF1A, RASGRP1, RASGRP3, RASL11B, RASSF6, RBCK1, RBFOX1, RBM11, RBM43, RBP5, RCN1, REEP1, REEP6, RELB, RELL1, REPS2, RFLNB, RFX5, RGS1, RGS16, RGS22, RGS4, RGS7BP, RHBDD3, RHBDF2, RIGI, RIMBP3, RIMBP3B, RIMBP3C, RIMKLB, RIMS4, RINL, RIPK1, RIPK2, RIPOR2, RNASEL, RNASET2, RND3, RNF125, RNF182, RNF19B, RNF213, RNF31, RNF43, RPH3A, RPL15, RPL21, RPL22, RPL23, RPL3, RPL4, RPL5, RPL6, RPL7, RPLP0, RPS2, RPS21, RPS23, RPS3A, RPS4X, RPS6, RPS6KC1, RPS7, RPSA, RPSA2, RSAD2, RSPH4A, RTP4, RUFY4, RUMY1, RUMY2, RUMY3, RUMY4, RXRG, S100A6, S1PR2, SACK1B, SACK1D, SACS, SAMD13, SAMD4A, SAMD9, SAMD9L, SAMHD1, SAPCD2, SAT1, SCARA3, SCD5, SCLT1, SCLY, SCML4, SCN2A, SCN7A, SCN8A, SDF2L1, SEC16B, SECTM1, SELL, SEMA6D, SERINC5, SERPINB9, SERPINH1, SERTAD1, SERTAD4, SERTM2, SESTD1, SETX, SGCD, SGMS2, SGO2, SH2D4A, SH3BGRL, SH3GL3, SHC4, SHFL, SHISA4, SHISA5, SHOX2, SIDT1, SIK1, SIM2, SIRPB1, SIX1, SIX4, SIX5, SLC10A5, SLC12A1, SLC12A7, SLC15A3, SLC16A10, SLC17A1, SLC18A3, SLC22A4, SLC25A28, SLC25A6, SLC26A4, SLC2A12, SLC30A1, SLC39A10, SLC45A2, SLC4A4, SLC67A1, SLC6A16, SLC6A17, SLC7A11, SLC7A5, SLC8A1, SLCO5A1, SLFN5, SMAD1, SMCHD1, SMG7, SMLR1, SMO, SMPD3, SOCS1, SOCS7, SOD2, SORL1, SOX8, SP100, SP110, SP140L, SPATA6L, SPATS2L, SPDYA, SPG11, SPINK1, SPMIP4, SPOCK2, SPRING1, SPSB1, SPSB4, SRD5A3, SSC5D, ST14, ST3GAL4, ST6GALNAC3, ST8SIA5, STAP2, STARD4, STARD5, STAT1, STAT2, STAT3, STAT4, STX17, SUMF1, SUN1, SWI5, SYCE3, SYCP2, SYNE3, SYNGAP1, SYNGR3, SYNPO, SYNPO2, SYNPR, SYT2, SYTL3, TAFA5, TANK, TAP1, TAP2, TAPBP, TAPBPL, TARS1, TAS1R3, TBC1D14, TBC1D16, TBX15, TCAF2, TCF3, TCF7, TDRD7, TEC, TENT5A, TFCP2L1, TFRC, TGIF1, TGIF2-RAB5IF, THSD1, THSD7A, TICAM1, TIMP3, TIPE1, TLK2, TLL2, TLN2, TLR1, TLR3, TM6SF1, TMA7, TMEM106A, TMEM106C, TMEM107, TMEM140, TMEM229B, TMEM236, TMEM26, TMEM268, TMEM62, TMSB15A, TNFAIP3, TNFRSF10B, TNFRSF14, TNFRSF25, TNFSF10, TNFSF13, TNFSF13B, TOGARAM2, TOMM20, TOP2A, TP73, TPH1, TPH2, TPM2, TPT1, TPX2, TRADD, TRAFD1, TRANK1, TRDN, TREX1, TRIM14, TRIM21, TRIM22, TRIM25, TRIM26, TRIM29, TRIM34, TRIM38, TRIM5, TRIM56, TRIM69, TRIQK, TROAP, TRPM6, TRPM8, TRPV1, TTC3, TTC39B, TUBA8, TUBB1, TUBB3, TUBB8, TUBE1, TXNDC11, TYMP, UBA6, UBA7, UBE2C, UBE2L6, UBE2QL1, UBR2, UGT2B4, ULBP1, UNC5A, UNC93B1, USP18, USP22, USP25, UTRN, VAMP5, VAPB, VASH2, VAT1, VCAN, VCF2, VCPIP1, VEGFD, VNN1, VWDE, WARS1, WBP1, WBP4, WDR31, WDR49, WHAMM, WHRN, WIPI1, WNT5B, WSCD2, XAF1, XAGE1A, XAGE1B, XRN1, YEATS2, ZBP1, ZBTB2, ZBTB42, ZC2HC1C, ZC3H12A, ZC3HAV1, ZCCHC2, ZDHHC11B, ZFAND1, ZFAND2A, ZFTA, ZFYVE26, ZIM2, ZMAT3, ZMYND10, ZNF107, ZNF185, ZNF267, ZNF385D, ZNF391, ZNF418, ZNF423, ZNF433, ZNF442, ZNF460, ZNF503, ZNF577, ZNF600, ZNF610, ZNF620, ZNF625, ZNF653, ZNF687, ZNF701, ZNF704, ZNF75D, ZNF778, ZNF808, ZNF816, ZNF83, ZNFX1, ZPLD1, ZRSR2, ZSCAN23

Column: 41467_2020_16327_MOESM10_ESM.xlsx-Sheet1-Unnamed_4
Caption: The present high-coverage RNA-sequencing (>200 million reads) allowed the detection of ~4**7**  Supplementary Data 7
Genes (379): ACKR4, ACP1, ACTRT3, ADAMTS5, ADAR, ADNP, ADPRS, AHCTF1, AMER3, ANGPTL1, ANKRD34C, APOBEC3F, APOBEC3G, APOL2, APOL6, ARCN1, ARHGEF5, ARID3A, ARID5A, ARL4C, ARL5B, ARMCX1, ARRDC4, ATF3, B2M, B3GALT2, B3GNT2, BACH1, BATF2, BCL2L13, BCL2L14, BCL6, BCL7A, BCOR, BHLHE41, BST2, BTN2A1, C2CD4A, C2CD4B, CA13, CASP7, CBR3, CBX8, CCDC71L, CCDC90B, CCL8, CCND3, CCNG1, CCT6A, CD274, CD69, CDK17, CDK5R1, CFL2, CGAS, CH25H, CHRNB1, CMPK2, CNKSR3, CNP, CREBRF, CREM, CSF1, CSRNP1, CX3CL1, CXCL10, CXCL11, CXCL9, CYP2J2, CYREN, DAPP1, DDX60, DDX60L, DHX32, DHX58, DLL1, DMRTA1, DNAAF2, DNAJA1, DTX3L, EGR3, EHD4, EIF2AK2, ELF1, ENDOD1, EPSTI1, ERI1, ETS2, ETV6, ETV7, FAM89A, FAS, FBXO38, FBXO6, FFAR4, FGF9, FOXO1, FRAT1, FUT1, FYTTD1, FZD1, FZD5, GADD45B, GBP1, GBP2, GBP4, GBP5, GCNT2, GCNT4, GIMAP2, GMPR, GNB4, GPATCH11, GPR137, GPR180, GPR37, GPR75-ASB3, GTF2B, GTPBP1, GTPBP2, HADHB, HDIP1, HEG1, HELZ2, HERC5, HERC6, HESX1, HIVEP2, HRK, IDO1, IFI27, IFI35, IFI44, IFI44L, IFI6, IFIH1, IFIT1, IFIT2, IFIT3, IFIT5, IFITM1, IFNLR1, IKZF4, INKA2, INSM1, IRF1, IRF2, IRF7, IRF9, IRS1, ISG15, ISG20, ITGB1, JAK2, JMY, JUNB, KBTBD6, KCNA1, KCNJ11, KCTD7, KDM5B, KIAA0040, KPNB1, LAMP3, LAP3, LCA5, LDLR, LHX4, LMO2, LNPEP, LPAR6, LRATD2, LYPLA1, LYSET, MAFK, MCL1, MCTP2, MFSD6, MIA2, MLKL, MMAA, MMP13, MNT, MOB3C, MRPL17, MRPL32, MSRB1, MX1, MX2, MYCL, MYD88, N4BP1, NAMPT, NANP, NANS, NCKAP1, NCOA7, NEK11, NHERF2, NIBAN2, NKX3-1, NLRC5, NMI, NNMT, NT5C3A, NUB1, NUPR1, OAS1, OAS2, OAS3, OASL, OGFR, OLIG3, OTUD4, OXGR1, P2RY1, PANX1, PARP10, PARP14, PARP9, PCDH17, PCF11, PCGF5, PCK1, PDIK1L, PDP2, PHACTR4, PHF12, PI4K2B, PIAS4, PIK3C2B, PJA2, PLAAT2, PLEK, PLEKHA4, PLEKHF1, PLSCR1, PMAIP1, PML, PNPT1, PPA1, PPM1K, PPP2R2A, PROCR, PROX1, PRR15, PSMB8, PSMB9, PSMD2, PSME1, PTGDR2, PTPN1, PTPN2, PUM1, RAB39A, RABGAP1L, RAPH1, RBBP6, RBCK1, RBM43, RELL1, RFX6, RGS16, RGS20, RIGI, RIOK3, RIPK2, RNF114, RNF122, RNF130, RNF144B, RNF19B, RNF213, RP2, RPP25, RSAD2, RTP4, SALL2, SAMD9, SAMD9L, SAMHD1, SAT1, SCRT2, SECTM1, SERPINB1, SERTAD1, SESN3, SHISA5, SIN3A, SLC25A28, SLC2A12, SLC71A1, SLC9B2, SLFN5, SLITRK6, SOCS1, SOCS2, SOCS3, SOX9, SP100, SP110, SPSB1, SRC, STARD13, STARD5, STAT1, STX11, SUSD6, SYNE1, TAP1, TAP2, TARBP1, TASL, TBC1D1, TDRD7, TEF, TENT5A, TFPI, THBD, THEMIS2, TICAM1, TLDC2, TLK2, TLR3, TMCC3, TMEM140, TMEM170B, TMEM229B, TMEM62, TNFSF10, TNFSF13B, TNKS2, TOP1, TRAFD1, TRANK1, TREX1, TRIM14, TRIM21, TRIM25, TRIM38, TRIM5, TRIM56, TRIM69, TSC22D3, UBALD2, UBE2L6, USP18, USP3, USP42, USP9X, VAMP5, VCPIP1, WDFY3, WHAMM, XAF1, YEATS2, ZBTB1, ZBTB33, ZBTB42, ZC3HAV1, ZMYM2, ZNF107, ZNF254, ZNF267, ZNF296, ZNF365, ZNF410, ZNF510, ZNF552, ZNF555, ZNF57, ZNF620, ZNF652, ZNF792, ZNF814, ZNF823, ZNF835, ZNF93, ZNFX1

Column: 41467_2020_16327_MOESM10_ESM.xlsx-Sheet1-Unnamed_13
Caption: The present high-coverage RNA-sequencing (>200 million reads) allowed the detection of ~4**7**  Supplementary Data 7
Genes (1558): AAK1, ABCD1, ABTB2, ACKR4, ACO1, ACOT7, ACOX1, ACOXL, ACSM3, ACTR3B, ACYP1, ADAMTS5, ADAR, ADCY7, ADGRG7, ADGRV1, ADORA2B, ADPRH, ADPRM, ADPRS, ADRA2C, AGRN, AHCYL1, AIDA, AKAP7, AKR1B10, AKT1, ALDH1B1, ALG14, ALK, AMBRA1, AMIGO1, AMOTL1, AMZ2, ANGPTL1, ANGPTL3, ANKFY1, ANKH, ANKIB1, ANKRD39, ANKRD54, ANO5, ANP32E, AP3B1, AP3D1, AP5B1, APBB2, APEX1, APLP2, APOBEC3D, APOBEC3F, APOBEC3G, APOL1, APOL2, APOL3, APOL6, ARAP2, ARB2A, ARCN1, ARG2, ARHGAP12, ARHGAP17, ARHGAP21, ARHGAP23, ARHGAP26, ARHGAP27, ARHGAP29, ARHGEF11, ARHGEF35, ARHGEF40, ARHGEF5, ARID4B, ARID5A, ARK2N, ARL1, ARL14, ARL3, ARL5B, ARL6IP5, ARL9, ARLN, ARMC1, ARMCX1, ARMH4, ARPC5, ARRB1, ARSK, ART4, ASAH2, ASAH2B, ASB1, ASB13, ASNSD1, ASPH, ASPHD2, ASPNAT, ATF3, ATF5, ATG4C, ATN1, ATOSA, ATP10D, ATP2B4, ATP5MC3, ATP5MJ, ATP5PB, ATP5PD, ATP5PF, ATP5PO, ATP6V0A1, ATP6V1E2, ATP8B1, ATPSCKMT, ATXN1L, AVPI1, AXL, AZI2, B2M, B3GALT6, B3GNT2, B3GNT7, BACH1, BAG1, BARD1, BATF2, BAZ1A, BAZ2A, BBC3, BBX, BCL2L13, BCL2L14, BCL7A, BCL7C, BCO1, BFSP1, BIK, BIRC2, BIRC3, BLOC1S3, BLTP3A, BLZF1, BMAL2, BMPR1A, BMPR2, BRCA2, BRI3BP, BRIP1, BST2, BTC, BTN2A1, BTN3A1, BTN3A2, BTN3A3, BUB1, C15orf61, C17orf58, C1GALT1C1, C1orf116, C2, C21orf91, C2orf72, C3AR1, C3orf80, C4A, C4B, C4orf33, C5orf15, C5orf24, C6orf62, C9orf40, CA13, CA8, CACNA1A, CACNA2D2, CADM1, CALCOCO2, CALD1, CAPG, CAPN1, CAPZA2, CARD16, CARD6, CARMIL1, CASP1, CASP10, CASP7, CASP8, CAST, CBLN3, CBR3, CBX4, CBX8, CCAR2, CCDC125, CCDC71L, CCDC8, CCL22, CCL28, CCL3, CCL4, CCL4L2, CCL5, CCL8, CCND3, CCNY, CCR1, CCR5, CCSAP, CCSER1, CCT7, CD14, CD163, CD164, CD180, CD274, CD2AP, CD38, CD40, CD47, CD68, CD69, CD82, CDC14B, CDC42, CDC42EP1, CDCP1, CDH1, CDK12, CDK17, CDKL5, CEACAM1, CEACAM6, CENPV, CEP164, CEP41, CEP44, CEP57L1, CERK, CERS6, CETN3, CFB, CFH, CFLAR, CGAS, CH25H, CHAF1B, CHD4, CHID1, CHM, CHMP5, CHRNB1, CHRNB2, CHST14, CHST7, CHST9, CIAO2A, CIMAP3, CLCN3, CLDN12, CLEC5A, CLIP3, CLN8, CLRN3, CLTRN, CMC1, CMPK2, CMTM4, CMTR1, CNDP2, CNKSR3, CNN3, CNP, CNTNAP2, COA1, COPA, COPG1, COPS6, COX20, COX7C, CPA2, CPEB1, CPEB3, CPEB4, CPED1, CPS1, CPSF2, CREM, CRIM1, CRLS1, CSDC2, CSDE1, CSF1, CSNK2B, CSRNP1, CSRNP2, CSTF3, CTAGE15, CTAGE8, CTBP1, CTH, CTNNA1, CTNNBL1, CTPS1, CTSO, CTSS, CUEDC1, CUL4B, CUTA, CWC22, CWF19L1, CX3CL1, CXCL10, CXCL11, CXCL16, CXCL6, CXCL9, CXXC5, CXorf38, CYP2J2, CYP39A1, CYREN, DAB2IP, DAPL1, DAPP1, DBF4B, DBNDD2, DCAF13, DCAF6, DCDC2, DCLRE1C, DCTN3, DCTPP1, DDHD2, DDO, DDX60, DDX60L, DECR1, DENND4A, DEPDC7, DEPTOR, DERL1, DGAT2, DGKG, DGLUCY, DHX30, DHX58, DIP2C, DLL1, DMRTA1, DNAJA1, DNAJC13, DNAJC3, DNPEP, DOCK9, DPY19L1, DPYD, DSP, DTX3L, DUOX2, DUSP5, DYNLT1, EBNA1BP2, ECD, ECE1, ECH1, ECPAS, EDARADD, EDIL3, EEF1B2, EEIG1, EFEMP2, EFNA4, EHD3, EHD4, EIF1, EIF2AK2, EIF3K, EIF3L, EIF3M, EIF4A1, EIF4B, EIF4H, ELF1, ELF3, ELK4, ELOVL3, ELOVL5, EML6, EMP1, EMP2, ENDOD1, ENDOG, ENHO, ENKUR, ENTPD5, ENTPD6, EPCIP, EPDR1, EPHA7, EPHB4, EPRS1, EPS15, EPSTI1, ERAP1, ERAP2, ERGIC2, ERLN, ERV3-1, ESD, ETS2, ETV5, ETV6, ETV7, EVL, EXOC3L1, EXOSC5, EXOSC7, EXT1, FADS1, FAM124A, FAM133B, FAM171A1, FAM171A2, FAM174A, FAM20B, FAM3C, FAM76A, FAP, FAS, FAT1, FAXC, FBLN5, FBXL5, FBXO27, FBXO6, FBXO7, FCGR1A, FGD6, FGF9, FGFR2, FIBIN, FILIP1L, FITM2, FKBP1B, FLRT2, FMR1, FNBP4, FNDC3A, FOXC1, FRAT2, FRMD3, FRMD4B, FUNDC2, FUT4, FYTTD1, FZD1, FZD5, G3BP2, G6PD, GAD1, GADD45B, GALM, GALNT1, GALNT3, GAREM1, GAS1, GBP1, GBP2, GBP3, GBP4, GBP5, GCA, GCNT1, GCNT2, GCNT3, GET1, GFM1, GGPS1, GIMAP2, GIMAP4, GIMAP6, GJA4, GJB1, GLI3, GLRA3, GLRB, GLRX, GLRX5, GLS, GLUL, GMPR, GNB4, GNG5, GNS, GOLGA1, GOLGA8O, GOLGA8S, GOLIM4, GPAT4, GPATCH11, GPBP1, GPBP1L1, GPC4, GPD2, GPNMB, GPR160, GPR180, GPR27, GPR34, GPR37, GPRASP2, GPT2, GRAMD1C, GRINA, GRIPAP1, GSDMB, GSDMD, GSPT1, GSTA4, GSTCD, GSTM4, GSTO1, GTF2B, GTF2F1, GTF3A, GTF3C1, GTPBP1, GTPBP2, GUF1, H2AC18, H2AC19, H2AZ2, H2BC21, H2BC5, H3-3B, H4C14, H4C15, H4C8, HABP4, HAPLN3, HAUS3, HAVCR2, HBP1, HCN1, HCN4, HDLBP, HDX, HEATR5B, HEBP2, HEG1, HELZ2, HERC5, HERC6, HESX1, HEY2, HIGD1A, HIGD2A, HIPK2, HIRA, HIVEP1, HIVEP2, HK2, HKDC1, HLA-B, HLA-E, HLA-F, HMGB3, HMGN2, HNF4G, HNRNPA1, HNRNPD, HNRNPDL, HNRNPK, HNRNPM, HPSE, HRK, HSH2D, HSPA9, IBTK, ID4, IDO1, IFI16, IFI27, IFI30, IFI35, IFI44, IFI44L, IFI6, IFIH1, IFIT1, IFIT2, IFIT3, IFIT5, IFITM1, IFITM2, IFITM3, IFNLR1, IFRD1, IFT27, IGF2BP2, IGSF8, IKBKE, IKZF2, IL15, IL16, IL18, IL18BP, IL18R1, IL1RN, IL22RA1, IL23A, IL27RA, IL4I1, IL7, IMP3, IMPG2, INO80, INPP1, INPP4B, INTS6L, IPCEF1, IPO5, IQANK1, IQGAP1, IRAK2, IRF1, IRF2, IRF6, IRF7, IRF9, IRS1, ISG15, ISG20, ITCH, ITGA3, ITGAE, ITGB1, ITIH5, ITM2B, ITPK1, ITPRID2, ITPRIP, JADE2, JADE3, JAG1, JAG2, JAK2, JPT1, KARS1, KAT2B, KBTBD2, KCNA1, KCNH3, KCNH8, KCNJ16, KCNK17, KCNS1, KCNS3, KCTD1, KCTD14, KDELR3, KDM6A, KHDRBS1, KIAA0040, KIAA0513, KIAA1217, KIF3C, KIF6, KIF9, KITLG, KLF4, KLF6, KLHDC3, KLHDC7B, KLHDC8B, KLHL1, KLHL24, KLHL28, KLHL36, KLK10, KPNA5, KPNB1, KREMEN1, KRT10, KRT8, L3HYPDH, LAD1, LAMA1, LAMP3, LAMTOR3, LAP3, LARP7, LDLR, LENG8, LGALS3BP, LGALS8, LGALS9, LGMN, LGR6, LIFR, LILRA5, LIMD1, LIPA, LMBR1, LMCD1, LMNA, LMO2, LMO7, LMTK3, LNPEP, LONRF2, LPAR6, LPIN1, LPL, LRATD2, LRCH2, LRCH3, LRP10, LRP12, LRRC10B, LRRC17, LRRC37B, LRRC49, LRRC73, LRRN1, LSM1, LTA4H, LTBP1, LY6E, LYN, LYPD5, LYSMD2, LZTS2, MACF1, MAFK, MAGEH1, MAML2, MAP2, MAP2K6, MAP3K12, MAP3K8, MAP6D1, MARCKSL1, MARK2, MASTL, MAT2B, MAX, MBD3, MBD5, MBNL2, MBOAT4, MCL1, MCTP2, MDK, MDM2, ME1, ME2, MEAF6, MED25, MEX3A, MEX3B, MFSD12, MFSD6, MGST3, MIA2, MICAL2, MICOS10, MIER1, MIPOL1, MKLN1, MLKL, MLLT11, MLLT6, MLST8, MMAA, MMP13, MN1, MNDA, MOB3C, MOCOS, MORF4L1, MOV10, MPDU1, MPP7, MR1, MRAP2, MRLN, MRPL15, MRPL17, MRPL34, MRPS7, MSL3, MSR1, MST1R, MT1M, MT2A, MTMR11, MTREX, MTUS1, MUC13, MUC15, MUC3A, MVB12B, MVP, MX1, MX2, MXD1, MXD4, MYCL, MYD88, MYL6, MYRIP, N4BP1, NALCN, NAMPT, NANOS1, NANS, NAP1L1, NAPA, NARS2, NAT8, NBAS, NCEH1, NCF1, NCKAP5, NCOA2, NCOA4, NCOA7, NDOR1, NDRG1, NDUFA5, NDUFA7, NDUFA9, NDUFAF4, NDUFB9, NDUFC1, NDUFS3, NECAP1, NECTIN2, NEDD1, NEK7, NEK8, NENF, NEURL1B, NEURL3, NF1, NFE2L1, NFE2L3, NFIX, NFYB, NHERF2, NKD1, NKX3-1, NLGN1, NLGN2, NLN, NLRC5, NME4, NMI, NMT2, NOD1, NOD2, NOS2, NOS3, NOTCH1, NPM1, NPR3, NR1D1, NR3C1, NR4A3, NRBP1, NRDC, NRF1, NRSN1, NSL1, NSUN6, NSUN7, NT5C3A, NT5DC1, NTRK2, NUAK1, NUAK2, NUB1, NUCB1, NUDCD1, NUP160, NUP62, NUPR1, NXT2, OAF, OAS1, OAS2, OAS3, OASL, ODC1, ODR4, OGFR, OGFRL1, OLA1, ONECUT2, OPA1, OPTN, OTUB2, OTUD4, OVOL1, OXCT2, OXTR, P4HA2, PABIR3, PAGR1, PAIP2B, PAM16, PANK2, PANX1, PAPOLA, PAQR7, PARP10, PARP12, PARP14, PARP3, PARP4, PARP8, PARP9, PATL1, PAWR, PAX5, PCARE, PCDH17, PCDHA10, PCDHA11, PCDHA8, PCDHAC2, PCDHB3, PCGF5, PCK1, PCMTD1, PDCD2L, PDE5A, PDE8A, PDE8B, PDGFC, PDGFRL, PDIA6, PDK3, PDSS2, PEX5L, PFN2, PGAM1, PGBD4, PGGHG, PHACTR4, PHF11, PHF3, PI4K2B, PIERCE2, PIK3AP1, PIK3C2B, PIK3CA, PIK3IP1, PITPNB, PITPNM3, PJA2, PKNOX1, PLA1A, PLA2G12A, PLAAT2, PLAAT3, PLAAT4, PLAC8, PLCH1, PLD1, PLEK, PLEKHA4, PLEKHA7, PLEKHF1, PLEKHF2, PLEKHG7, PLEKHH2, PLPPR1, PLS3, PLSCR1, PLSCR4, PLXNA2, PMAIP1, PML, PNMA8A, PNPT1, PODXL, POGLUT3, POLA2, POLD4, POLR1E, POLR2A, POLR2B, POP5, PPA1, PPM1B, PPM1J, PPM1K, PPP1R13B, PPP1R14B, PPP1R14C, PPP2R2A, PPP2R2C, PPWD1, PRADC1, PRDX5, PRG4, PRKCE, PRKCQ, PRKD2, PRMT1, PRMT2IP, PROCR, PROX1, PRPH, PRPS1, PRR14L, PRR15, PRRT3, PSMA2, PSMA3, PSMA4, PSMA5, PSMA6, PSMB10, PSMB8, PSMB9, PSMD6, PSME1, PSME2, PSME3, PSMF1, PSMG3, PTCHD4, PTDSS1, PTK2B, PTN, PTPA, PTPRA, PTPRN2, PWWP3B, PXK, QKI, RAB14, RAB19, RAB26, RAB27A, RAB27B, RAB2B, RAB39A, RAB40C, RAB42, RAB8A, RAB8B, RABAC1, RABGAP1L, RAD9A, RALY, RAN, RANBP3, RANGAP1, RAP1GAP2, RAPGEF2, RASAL2, RASGRF2, RASGRP3, RB1CC1, RBBP6, RBBP7, RBBP8, RBCK1, RBFOX2, RBM11, RBM38, RBM43, RBM7, RBMX, RBMXL1, RBP1, RBPMS, RCHY1, RCN2, REEP1, RELA, RELL1, RERG, RET, RFLNB, RFX5, RGL1, RGS20, RGS3, RHBDD1, RHBDF2, RHOC, RIGI, RILP, RIMS3, RIPK2, RIPK3, RIPOR2, RIPPLY2, RLIG1, RMC1, RMI1, RMI2, RND3, RNF114, RNF121, RNF122, RNF130, RNF138, RNF149, RNF19B, RNF213, RNF43, ROCK2, RP2, RPA1, RPL10A, RPL13, RPL14, RPL23A, RPL26, RPL29, RPL30, RPL6, RPL7, RPP40, RPS10, RPS16, RPS17, RPS18, RPS25, RPS26, RPS6KA5, RPS6KC1, RPS8, RPS9, RRAGC, RRAGD, RRBP1, RRP12, RRP8, RSAD2, RSL24D1, RTP4, RUBCN, RUSF1, SAA2, SACK1B, SAMD1, SAMD9, SAMD9L, SAMHD1, SAP130, SAT1, SCAMP1, SCAMP5, SCARB2, SCIMP, SCLT1, SCML4, SCO2, SCP2, SCRT1, SDAD1, SDHA, SDHAF3, SDHD, SDS, SDSL, SEC14L1, SEC23B, SEC24D, SECTM1, SELENON, SELENOT, SELENOW, SELL, SEMA4D, SEMA6C, SERF1B, SERPINB1, SERPINB9, SERPINE1, SERPING1, SERTAD1, SERTM2, SETX, SEZ6L2, SFMBT2, SGF29, SGPL1, SH2B3, SH3BGRL2, SH3GLB1, SH3KBP1, SH3PXD2A, SH3RF2, SHFL, SHISA5, SHPRH, SHROOM3, SIDT1, SIGMAR1, SIN3A, SIPA1L1, SKA2, SKIC3, SLC12A7, SLC15A3, SLC16A10, SLC18B1, SLC19A1, SLC19A3, SLC1A3, SLC22A3, SLC22A4, SLC23A2, SLC25A22, SLC25A24, SLC25A28, SLC26A2, SLC27A2, SLC27A4, SLC28A3, SLC29A3, SLC2A12, SLC30A2, SLC30A4, SLC33A1, SLC34A2, SLC35D3, SLC35E4, SLC37A1, SLC38A4, SLC44A1, SLC46A3, SLC60A1, SLC71A1, SLC7A2, SLC9A9, SLC9D1, SLCO2A1, SLFN5, SMARCA5, SMCHD1, SMG1, SMG7, SMIM10, SMIM11, SMIM14, SMKR1, SMO, SMPD3, SNRPE, SNURF, SNX11, SNX2, SNX30, SNX6, SNX7, SNX9, SOAT1, SOCS1, SOS2, SOX9, SP100, SP110, SP140L, SPAG9, SPATA13, SPATS2L, SPSB1, SPTBN1, SPTLC2, SPTLC3, SPTSSB, SQOR, SRGAP2, SRI, SRSF5, SRSF8, SSBP3, SSH2, SSR1, ST14, STARD4, STARD5, STAT1, STAT2, STAU1, STIMATE, STING1, STK24, STK3, STMN1, STN1, STOML1, STOX2, STRBP, STS, STX11, STX17, STX18, STXBP1, STYK1, SUCLA2, SULT2B1, SUN2, SUSD6, SUZ12, SYNE1, SYNPO2, SYNRG, SYPL2, SYTL1, SYTL3, TAMALIN, TAOK3, TAP1, TAP2, TAPBP, TAPBPL, TARBP1, TARS1, TASL, TBC1D1, TBC1D14, TBC1D23, TBC1D9, TBK1, TBPL1, TC2N, TCEAL4, TCEAL5, TCERG1L, TCF7L2, TCHP, TCIM, TDRD7, TECPR1, TECR, TENM4, TENT4A, TENT5A, TESK2, TFB2M, TGFB2, TGFBR1, TGIF2, TGM2, THAP12, THEMIS2, THTPA, THUMPD3, TICAM1, TIMM21, TIMM23, TIMM23B, TIMM8A, TIMM8B, TIMM9, TIMP1, TINCR, TINF2, TIPE1, TJP1, TJP2, TKT, TLDC2, TLK2, TLN2, TLR3, TLR5, TMBIM4, TMCC2, TMEM106A, TMEM109, TMEM116, TMEM130, TMEM139, TMEM140, TMEM14B, TMEM18, TMEM183A, TMEM219, TMEM229B, TMEM255A, TMEM258, TMEM266, TMEM268, TMEM50A, TMEM62, TMEM64, TMEM72, TMEM92, TMOD1, TMPRSS11E, TMPRSS2, TMT1B, TMX1, TNFRSF10D, TNFRSF11A, TNFSF10, TNFSF13, TNFSF13B, TNS1, TOR1B, TPD52, TPM3, TPPP3, TRAFD1, TRAM1L1, TRANK1, TRAPPC2, TREX1, TRIAP1, TRIM14, TRIM21, TRIM22, TRIM25, TRIM26, TRIM31, TRIM34, TRIM38, TRIM44, TRIM5, TRIM56, TRIM69, TRIP12, TRIQK, TSTD3P, TTC3, TTC38, TTF2, TTLL4, TTYH1, TUBA1A, TUBA4A, TUBB, TXNDC12, TXNDC15, TXNIP, TYMP, U2AF2, UBA6, UBA7, UBALD2, UBAP2L, UBE2D3, UBE2G1, UBE2L6, UBE2T, UBE2Z, UBL3, UBR2, UBR5, UBXN2A, UCHL3, UGT2B15, UHMK1, UMPS, UNC13D, UNC5C, UNC93B1, UPF2, UQCC6, UQCRB, UQCRQ, USF1, USP13, USP15, USP18, USP2, USP25, USP33, USP39, USP42, UST, UTRN, UVRAG, VAMP5, VANGL1, VAT1, VAT1L, VAV3, VCL, VCPIP1, VDAC3, VEZF1, VGF, VIRMA, VPS13B, VPS13D, VPS4B, VPS51, VSIG10L, WARS1, WASHC4, WBP2, WDFY1, WDFY2, WDR12, WDR44, WDR45B, WDR6, WDTC1, WHAMM, WHRN, XAF1, XIAP, XKR4, XPA, XPO1, XRN1, YBEY, YEATS2, YES1, YIPF4, YWHAZ, ZBP1, ZBTB21, ZBTB33, ZBTB42, ZBTB48, ZC3H7B, ZC3HAV1, ZCCHC2, ZDHHC9, ZEB1, ZFTA, ZFYVE26, ZNF107, ZNF136, ZNF224, ZNF267, ZNF296, ZNF341, ZNF350, ZNF438, ZNF444, ZNF451, ZNF467, ZNF491, ZNF502, ZNF600, ZNF618, ZNF620, ZNF706, ZNF775, ZNF883, ZNFX1, ZNRF2, ZNRF3, ZSCAN2
